Paper: PMC4693157
Gene lists read by software from the paper's tables and supplementary files (Rummagene). Names were converted to human gene symbols, whatever the organism studied; row order is not kept.

Column: jcm-04-01957.nxml--Genes
Caption: genes associated with melanoma progression were found to be putative targets of these miRNAs (**Table 6**)  Putative targets of miRNAs upregulated in metastatic melanomaADD3ARL4CBCL11ABCL11BCD34CDS1CXCL12CYBBDSC3EREGESR1FAT2FBLN1GJA1GRHL2HLFID2LRIG1LRRK1LTB4RMACF1MBNL1MGEA5MPZL2NFATC3NLRP3NMT2NTRK2PAIP2BPTGER3PTGS1RAPGEFL1RORARTN1TCF4TMEM45ATNFRSF25TP63TXNIPZFP36L2
Genes (40): ADD3, HLF, PAIP2B, FAT2, TNFRSF25, CXCL12, GJA1, FBLN1, NLRP3, NMT2, MACF1, TCF4, TP63, OGA, RORA, ESR1, CD34, PTGER3, LRIG1, TMEM45A, GRHL2, CDS1, MBNL1, BCL11B, NFATC3, LTB4R, ARL4C, MPZL2, RTN1, DSC3, EREG, LRRK1, BCL11A, TXNIP, RAPGEFL1, CYBB, ZFP36L2, ID2, NTRK2, PTGS1
